Gene lists read by software from the paper's tables and supplementary files (Rummagene). Names were converted to human gene symbols, whatever the organism studied; row order is not kept.

Genes (5): ALPP, DHCR7, SDR42E1, SERPINB2, SLC7A5
Column: main.nxml-Table_1-Genes

Genes (35): ADAR, ARNT, ASH1L, ATP1B3, BCL11A, BTBD10, CARMIL1, CELSR2, CXCL8, CYP26A1, DHCR7, DOCK8, FGFBP1, FTO, GALNT2, GNAQ, HERPUD1, IVL, KIF20B, KLK10, LDLR, LIPG, MAN2A1, MCUB, PRXL2A, RABGAP1, RETREG3, SDR42E1, SMYD3, TRMT61A, TRPS1, USP3, ZNF587B, ZNF680, ZPR1
Column: main.nxml-Table_2-Gene

Genes (92): ABCB1, ADGRF4, ALDH1A3, ALPP, AREG, ARRDC4, ASS1, BMAL2, CD44, CDH8, CENPF, COMT, CTSB, CYP1B1, CYP24A1, CYP26A1, CYP27B1, CYP27C1, CYP3A5, CYP51A1, DAPK1, DCBLD2, DHCR7, DUSP4, EBP, EDIL3, ERBB2, EREG, FAT3, FBN2, FLNB, FOSL1, FSCN1, HMCN1, HPGD, HSD17B1, HSD3B7, ID1, ID3, IER3, IL1A, IL1B, ITGA4, JAG1, KRT13, KRT15, KRT18, KRT19, KRT4, KRT6A, KRT8, LAMA3, LAMB1, LAMC2, LASP1, LBR, LDLR, LRRC7, LYPD1, MMP13, MMP2, MXRA5, NT5E, OASL, PCDH7, PHLDA1, PRNP, PSMB3, PSMD3, PTHLH, RHOBTB3, RPL13, S100A2, SERPINB2, SLC1A3, SLC20A1, SLC3A2, SLC7A5, SLFN5, TACSTD2, TFPI2, TGFA, TINAGL1, TNFAIP3, TNFSF10, TNS3, TOP2A, TUBB3, TXNIP, UPP1, VAV3, ZNF704
Column: mmc1.xlsx-Table_S3-Table_S3_Differentially_expressed_genes_in_the_SDR42E1_knockout_model_Related_to_Figure_2

Genes (137): AARS1, ACAD9, ACADVL, ACAT1, ACTR2, AHCY, AIMP2, AKR7A2, ALB, ALDH1A3, ALDH2, ALPP, ANP32E, ANXA2, ATP5F1A, ATXN2L, BCAP31, CAPN2, CAT, CD44, CKMT1A, CNP, COASY, CORO1B, COTL1, CPNE1, CTNNA1, CTNND1, CYB5B, DDX17, DNAJC7, ECI1, EEF1A2, EPB41L1, EPRS1, FASN, FH, FIP1L1, FKBP4, FLNB, FSCN1, GDI2, GNB2, GNS, GOT1, GOT2, GSR, GTF2I, HADHA, HNRNPDL, HNRNPF, HNRNPL, HNRNPUL1, HSD17B4, HSP90AA1, HSPA1A, HSPA1L, HSPA9, IARS1, IDE, IPO7, IRF6, JPT1, JUP, KARS1, KRT13, KRT14, KRT17, KRT18, KRT19, KRT8, LASP1, LBR, LMNA, LMNB1, MACF1, MARCKS, ME2, MYH14, MYH9, MYO1C, NSDHL, OASL, OGFR, PAICS, PARP1, PDLIM1, PEBP1, PFAS, PFKP, PHGDH, PKM, PNP, PRDX2, PRDX6, PRKDC, PSAT1, PSMD7, PTBP1, RBBP7, RBM39, RNPEP, RPL12, RPL23A, RPL24, RPL3, RPS19, RPS20, RPS24, RRM2, SARNP, SCAMP1, SERPINB1, SERPINB13, SERPINB2, SERPINH1, SGTA, SHMT2, SLC1A5, SLC25A13, SLC3A2, SLC7A5, SSB, ST13, STX7, SUCLA2, SUPT16H, TARS1, TBL1XR1, TOP2A, TP53BP1, TUBB3, TWF1, USP10, VCL, WARS1, ZC3HAV1
Column: mmc1.xlsx-Table_S5-Table_S5_Differentially_expressed_proteins_in_the_SDR42E1_knockout_model_Related_to_Figure_4

Paper: PMC11387231
